Paper: PMC5697655
Source: Rummagene, which extracts columns of genes from supplementary tables. Genes are given as human symbols even where the study used another organism, and not in the table's order.

Column: MRM-78-2095.nxml--Metabolite
Caption: Metabolite concentrations computed for both sets of volunteer scans are given in Table **2**  Mean ± SD of Concentrations for 10 Normal Volunteers and 11 Patients with Cirrhotic Livers from a 28‐min 3D CSI Acquisitionaα‐ATPPiGPCGPEPCPEPtdC/PEPNAD+UDPGPDEPME
Genes (5): GYPC GYPE OCA2 PC UGP2
